Paper: PMC8801458
Source: Rummagene, which extracts columns of genes from supplementary tables. Genes are given as human symbols even where the study used another organism, and not in the table's order.

Column: fimmu-12-703821.nxml--Gene
Caption: mutations that showed significantly lower ΔS with self-HLA than with non-self HLA genotypes ( **Table 1**)  The mutations, which have significant lower ΔS in own patient’s HLA alleles than non-self patients’ HLA alleles, were identified in SKCM (P-value ≤0.001, two-sided Wilcoxon rank-sum test)ZNF804APABPC3CDH5WHSC1SPHK2XRN1HIP1CSN2TNNGIMAP7TMEM202KRT34ADRA2CCOL15A1GPRC6APCDHGC3GALNT14C6orf15MKI67ZNF821PCDHA13CSMD3TRIM71HS6ST3RGS18HIF3ASGMS1FBXO24LRP1BF2RL3QRSL1SAA1PXDNSPIDRCATSPERBPPAPDC2LCTREEP4ZNF592MLLT6MRPL37PCLOPTPN4MYBPC2
Genes (44): TMEM202 XRN1 REEP4 C6orf15 SAA1 PCLO PLPP6 COL15A1 MRPL37 ADRA2C CSN2 MYBPC2 HIF3A TRIM71 KRT34 QRSL1 RGS18 ZNF592 NSD2 TNN FBXO24 CATSPERB SPHK2 PCDHA13 GALNT14 LRP1B MLLT6 GPRC6A ZNF821 HIP1 SGMS1 PTPN4 ZNF804A HS6ST3 PCDHGC3 LCT GIMAP7 F2RL3 CSMD3 PXDN CDH5 PABPC3 SPIDR MKI67
